Paper: PMC8200296 (part 2 of 2)
Gene lists read by software from the paper's tables and supplementary files (Rummagene). Names were converted to human gene symbols, whatever the organism studied; row order is not kept.

Column: LSA-2020-00928_TableS2.xlsx-table_s2_DEGs_log2foldchange_0-Unnamed_7
Genes (1958): OSBPL3, CDKN1A, SETD7, MXRA7, JUN, CCND3, UBE2E3, CHURC1, F2R, RUSF1, MAB21L3, EIF1AX, SEC62, TMEM208, BCAR3, NT5E, TGIF2, PTGR1, KRT80, ENKD1, DCLRE1A, SIK3, PIK3IP1, PNPLA3, RTN1, IL1RAP, USP18, PARP14, LRRC73, PRLR, TRMT10A, MICAL2, B3GNT3, NPM2, CCDC83, MT1E, ASPH, PLTP, SEMA3A, DLAT, MYO6, HPCAL1, KREMEN1, MPZL2, ATP6V0E1, ATP1A1, ALKAL2, TSPAN8, NAAA, BMPR2, ANLN, PTPRH, NID1, MYEOV, TNFAIP8, SLC7A2, EREG, COA8, MYO15B, TRIM15, CNN1, RAVER2, EFNA1, CDR2L, BNIP3, FZD4, LCK, UBA7, MVP, SPOCK2, BEX1, TRIM50, NRTN, LAPTM5, STEAP2, DBI, SLC35B3, YY1, PDP1, BCAS1, CD99L2, LRP11, USP20, ANAPC15, TMPRSS3, ASAP2, SYNE2, AKIRIN1, CASZ1, SLC2A1, HSD17B4, ABCB8, TMEM126B, CD302, TMC5, ZBED11, CCDC92, SLC4A11, ATP8B3, COPS4, PHF21A, PLXNA4, CREB3L2, CLCN3, SDHAF2, BAIAP2L1, WNT7B, LTBP1, RASSF3, SGCB, DBT, PKIB, FAM222B, SUSD2, CUEDC1, FLVCR1, CHST15, HCFC2, TMEM74B, PAX8, CYB561A3, QPCTL, NRARP, C2CD5, MYO18B, IFITM3, SP140, SDSL, SACK1D, KLF15, DLG3, DKK1, FASN, CLCN6, LOXL2, CPEB4, TMEM231, IBA57, CITED2, ODAM, DNALI1, SULT1A2, NDUFV2, MYBL2, MGAT5B, SCGN, RPS6KB2, APOC3, ATOSB, PLAC8, POP1, ALG14, GOLM1, DMKN, SC5D, VCAN, LRCH1, DSTN, PSD4, CALCOCO1, GDA, PANK3, FOXA1, SUGCT, ARHGEF39, H2BC15, PCSK5, ANKRD65, DZIP1, PUS10, SGMS2, SIK1, FAM76B, SLC16A10, SOX8, VASN, TSPAN7, CD9, PLEKHG5, NBEA, GPR137B, MAP2, NAT8, CACNA1H, FAM110C, ALB, HTRA1, SLC2A4RG, CTTNBP2NL, TRIB1, PRX, DNMBP, CBX5, TUBB1, OSR2, ZNF253, POGLUT3, SDC3, ITPR3, JAK2, HDAC7, BTN3A2, BAG1, BCAR1, ATP7B, ARHGEF40, MAT1A, IL18, FZD2, NKIRAS1, HAMP, FAM20C, KRT13, TLE3, JADE1, CDC42SE1, KRT15, SLC20A2, SYT11, PPP1R2, AP1G1, SYTL1, TNFRSF11A, TMSB10, CCDC198, PDK4, IRAK4, VSIG2, MID1IP1, SH3RF1, LGALS3, LMO2, TAFA5, NUDT2, ZNF772, SALL4, GRAMD2B, PLCH2, SLC26A2, NKX2-5, TIGD3, GTPBP3, CD83, CHCHD10, ARAP3, AHNAK2, MVK, MTTP, APOH, GLDC, PRR5, ITIH2, SLC6A2, IER3, SREK1IP1, CEP57, DOK6, HCST, AKAP12, GPRC5A, CCDC112, FHL3, RBBP8NL, JAG1, SLC2A13, FAM241A, IGSF8, MRPS10, SPART, CKB, ZFP36L1, SLC9A7, ITPRIP, TAS1R1, BAZ2B, SLC22A3, ZNF714, PHLDA2, FAM227B, CETP, TAX1BP3, LRP10, TYW2, IGFBP6, PMF1, CKM, MIXL1, CCNJL, SMPD1, PIP5K1B, SLC35E4, CDKN2A, HEG1, LGALS1, CEP41, GMFG, CMTR2, PARVA, ARHGAP40, CLIP4, PPP1R1A, PIGM, PMAIP1, STK10, COTL1, EDN1, CADM4, C11orf96, CTSC, ITGB5, PFKFB4, CD109, TAF9B, ECE1, HMGCS1, CD93, SLFN5, CDCP1, CEP135, LAIR2, PRRT3, CNTLN, DEPTOR, FAM227A, AGBL3, FIRRM, BMP6, KANSL2, THUMPD2, NEK9, ST3GAL2, SHANK2, CLDN6, ORM1, NMRK1, CEP85L, TERT, MRPL11, CCNP, RAD54L, ZNF554, SLC30A3, PPP2R2B, RBM24, ZNF577, ZNF22, HSD17B2, CIMAP3, MANSC1, PLLP, EPB41L1, TMEM217, MISP, SLC4A7, ENDOD1, PAFAH2, GXYLT2, CAMK2N1, NCOA3, MLYCD, PRTG, ZNF608, RASGRF2, ATAD5, LTBP3, MAPK3, SLC18B1, VIPAS39, GPAM, PTCH1, THAP3, CTSB, HSPBAP1, ATOH8, RMI2, MFGE8, NUF2, RCN1, TMEM86B, LCE2C, ZSWIM7, RAC3, ABCA7, PDE8B, TGFBR1, CXXC5, FBXO44, COMMD8, DPYSL3, KLF6, UGT2B10, SCARB2, CLU, ABCB4, TRO, TRAPPC6A, FADS1, CNIH3, TMC6, RGS3, NAGS, STAT6, ADK, TRIM38, APCDD1, SOX4, SLC2A8, RARG, PRSS56, MPP7, AKR1B10, F11R, ARL4D, DAB2, DUSP5, HIBADH, NR1I2, MRTFA, SCARA3, CHST13, ARSI, CHST14, SDCCAG8, CDHR2, TMEM216, H4C3, DLG4, ST3GAL1, SYNE3, VASP, LIM2, MMP14, PARD6A, CFD, CEP126, DACT2, ART4, TMIGD2, SLC2A4, CCDC69, INPP1, TSGA10, TTC9, EDARADD, CFAP44, GADD45A, BEAN1, LRP12, CXCL8, TGFB2, MT1G, ASTE1, NIPSNAP3A, SHH, FAM167B, PERP, SERPINE2, PLB1, HNMT, TMEM170B, H2AC6, NSMCE1, GAS2, CP, TTC31, WDFY3, MEST, CHI3L2, CCNA2, ARAP1, PRPSAP1, GNB5, PDE4C, ANKRD1, EEF1A2, PRF1, EGLN3, CYP3A5, SYDE1, LPXN, RHOBTB3, CCNDBP1, MTSS1, CLIP2, KLHDC9, MSRB2, RAB3B, CYP2S1, APOA5, NOS3, TMEM67, CDCA7, RAD9A, DDC, SP100, SSC4D, CLDN14, SUPT3H, RGS10, TBKBP1, LMAN2L, C19orf33, ORM2, SLC48A1, PDLIM7, SOCS2, TRPV2, TMEM52, REEP6, UNC93A, ELF4, ACADSB, GLCCI1, TMEM158, FADS2, MUC13, KATNAL1, KCNMB4, DPF3, SUCLA2, CCDC191, MARCHF2, VDR, PSD3, TENT5A, LEAP2, UPB1, NEK3, SH3BGRL3, DTD1, EVL, ABHD15, TMT1A, SASS6, RHOB, LEF1, STAT5A, PCSK6, EMP2, CLDN1, FAT1, TOM1L2, IGFL4, GDF15, ACSM2B, FAM117A, RABGGTB, A2M, SLC40A1, LSM11, TLN2, ZNF32, ARHGAP5, DCAF1, DPP10, TSPAN1, THBS3, IL11, ENPP3, NR0B2, TIE1, DLGAP4, WDFY2, LSS, ZCCHC2, PRR5L, LAYN, NCDN, TUBB2B, SKP2, FNDC4, CEBPZOS, SBF2, ASPM, CEMIP2, EPO, PLAUR, TMEM54, SLC17A2, CDC25A, PCYT2, FRK, HCN3, DNASE1L1, FTL, PXYLP1, TET1, TEP1, PER3, AKAP6, ACSL1, FIGN, AP4S1, LYPLAL1, PLEKHG3, PABIR3, MAF, CLDN4, FOXC1, SAA4, BABAM2, YIPF3, SLC2A11, CAB39L, MBTPS1, BHMT2, CYGB, CPVL, ATP10A, CCDC102B, DOLPP1, PEG10, MSRB3, SLC12A2, WDR54, PAPPA, VGF, PPIC, TTLL3, N4BP2, GSDME, RASA3, PGC, PCK2, AMN, MATN3, AP1M2, CCN1, BAMBI, NAT14, ALDH3A2, C4BPA, DPF1, ETV6, KIF3C, CTBS, BUD13, NUDT4, GLUD2, ASAP3, SLCO4A1, TICRR, LIPG, ZNF704, MYOM1, LOX, CSF1, ZBTB8A, AKT1S1, MKS1, WDR5B, CALB2, B4GALNT3, GABARAPL1, SLC38A2, HHEX, NFE2, TP73, LCA5, RSPH3, KANK4, MIF4GD, SH2D2A, MAN1A1, ADGRE5, TNFRSF1B, GRK5, ERLN, ZNF672, STT3B, WSCD1, CDCA7L, LRIG1, ANXA4, MAP3K6, HPX, TRPV4, SSU72, SPRY4, CLDND2, PALLD, VPS28, MB21D2, CFAP57, LRPPRC, COMMD2, PPP4C, MAPK13, TRA2B, LIMK1, CNNM2, CCDC171, IFI27L2, EARS2, ITGA3, DUSP6, IPO13, CERS1, PDCD4, SYT13, ORMDL2, BKGD, MFSD6, ACSM2A, CCNG1, NIPAL3, SPTLC3, SLC38A3, TAMALIN, ABCC4, AMER1, H1-5, RAB31, ELF5, TF, TRIP13, PACS1, CRABP2, AASS, S100A14, FABP5, TCP11L2, PLCXD1, SARDH, PPM1H, DRC4, HES5, SLC66A1, ZIM2, HDGFL3, HMGB2, JAK3, ANKRD37, SPINT1, PLK3, HACD1, PCDH1, TRPM4, CCNB2, F3, DNAJC12, TNNI3, ELOVL6, JDP2, GDPD3, SPRY1, MPC1, KRT19, CLIC1, XYLB, TGFBR2, C12orf75, LENG8, KNL1, MBNL2, TSPAN5, LYVE1, AQP11, ORC6, CRIP2, NDUFA5, TUBA4A, RNF157, RNF14, EVA1B, CCDC148, AGXT, STN1, VNN1, SLC12A3, CREB5, APOA1, ITGA1, TOR3A, PPARGC1A, CHN2, DNMT3B, ARHGAP10, MCC, SUCLG2, ACAT1, PSRC1, FECH, CD163L1, HK1, ZNF107, PLEKHG4, INTS4, RPH3AL, SNORC, MTA2, RASSF2, KREMEN2, SERPINE1, BICC1, PEX3, ALDH1L1, GPR160, HIC2, BIK, RASSF6, SERPINB6, SNRPF, STOM, CORO2B, TBC1D4, NPHP3, SLC6A8, CSGALNACT1, MEF2D, FAXC, C5orf34, AMOT, SORBS1, VMP1, ARV1, GJC2, RIPK4, LTBP2, CCND2, HSD17B8, CRYAB, KRTAP2-3, POU5F1, ENPP2, GATA6, CYP4F3, TERF2, PSKH1, SGK1, KRT8, PLEKHN1, CUEDC2, TLE1, SLC5A11, SERPINB8, WWC2, ZNFX1, RAB15, CYP2R1, IMPA2, TMEM156, NLRP1, ZRANB3, TFF1, SMIM30, PIAS3, LIN7A, TMEM17, APOL6, SERPINC1, GPR155, AZGP1, C5, PLAAT3, ASB13, LSM6, FRMD6, NSL1, NDRG2, SHISA4, RBM4, TUBB6, SGK3, TRADD, IER5L, ARL4A, RBP1, SHF, MAPT, GINS3, PLEKHA6, BUB1, A1BG, WEE1, SRRM3, PHC2, PYGL, RAB11FIP4, PRELID3A, PRSS23, RHBDF1, ARSD, ZNF367, MT1F, TACC1, ZIC2, SNX27, CD58, CIDEC, PPP1R3G, RSPH4A, SLC44A1, GINS1, GNE, DCBLD2, SLC43A2, PCCB, DUSP18, MT1A, FHL2, SEMA4B, RRAD, LIPH, PDE5A, PLA2G2A, CCN3, IFITM2, FAM110B, IGSF3, ZNF585A, LAPTM4A, NCAPH, TEF, UNC5CL, ITPR1, CPA6, ENPP1, RHOQ, MRPS28, RNF19A, GAS7, TCEAL4, MGST1, AKR1C2, NIPAL1, PDK1, SLC19A3, MPZL3, SEPHS2, TLDC2, TCIM, COMMD10, GRIN2D, TGFB1I1, THNSL1, SYPL2, PLAU, NUMBL, CTXN1, C6orf132, STARD4, BTBD16, CDH2, CYP11A1, FCER1G, RBMS2, PLPPR1, SLC37A1, GPC1, RIPOR1, SLC10A7, FMNL3, LOC101929773, HECA, TXNDC15, METTL25, DTX4, FAF2, BEX3, VWA5A, BMF, BIRC7, RBP4, HSD11B2, SHROOM4, FTH1, CPNE2, ZFYVE1, PANX2, IGFBP5, GALNT10, IFTAP, UAP1L1, ABCA5, NOL3, SQOR, PARD3B, PROZ, GTF2H2, JMY, NPAS1, TNFRSF21, RAMP2, SOX6, CLDN11, SYTL2, GABARAPL2, KCTD17, LRTM2, FAM234B, FZD3, SAPCD2, SEC61A2, SZT2, PEG3, MAP1LC3B, F7, IDI1, SPARC, TTYH1, GPCPD1, RALB, RFX3, HUNK, TBX3, KISS1, ETFDH, ORAI3, SNTA1, SPATA33, ZFX, DLX4, PPP1R18, HSD17B12, LMNB1, GPHA2, GLRX, ALDH6A1, PCIF1, E2F8, PAM, GDAP1, CEMIP, ZG16B, KIF27, ALKBH8, RAB34, ANKRD13B, LYPLA2, DUSP9, ACSS1, S100A3, L1CAM, AKR1D1, CD82, CLMN, IGSF1, BTF3L4, DYNC1LI2, GNAQ, ZNF804A, KCTD6, TMEM200B, SULF2, BATF, JAM3, CREBRF, SLC2A9, NRP2, CD7, ZFHX2, GFOD1, CREG1, PRODH2, FGFR2, ANXA6, PLCD3, SPINK1, SYT5, SMIM29, TGFA, COLGALT2, UBE2H, MCEE, FAS, SERTAD1, KRTAP3-1, CDH16, SLC25A33, GDPD5, MCHR1, NSMF, IL6R, TEAD2, P2RY2, MYO10, TK2, NRP1, EPHB1, FBLIM1, SEMA7A, SMARCA1, PPARA, SLC29A4, ABCG8, RMI1, IL22RA1, PINK1, P2RY6, RAPGEF6, PAX6, F11, AMOTL1, FERMT2, PDPR, ROBO4, QPCT, OPHN1, SLU7, SEC14L2, CMTM3, TSC22D4, ERP27, EBP, AMDHD1, SELENBP1, ZNF217, PDE11A, RTKN2, EEIG1, ITGB2, THRB, ERV3-1, S100A16, C1orf115, MNX1, H2BC21, PLPP1, HARS2, CHRAC1, MELK, APOL1, LRP8, GIP, HADH, OAS1, RIPOR2, WNT3, NBR1, ASS1, ADORA1, GRK3, YPEL3, ABCB10, UCN, TBC1D2B, TIMP2, PHLDA1, ZDHHC7, SDHD, SOD2, AFMID, ATG16L1, DHX58, SNN, SEMA3C, S100A4, TFAM, ITGA2, SPDL1, PAQR9, FBXO2, SHMT2, PLP2, GDI1, INHBE, FOXO4, PDGFRB, ZKSCAN3, HS3ST3B1, SH3PXD2B, ACSL5, NME3, C1QBP, PIF1, INAFM2, STC2, ARG2, SIRPA, TACC2, RHOC, ACSM3, ABRACL, CAPN2, PLEKHA3, AREG, CTSE, UTP4, PPP1R9A, RNF183, PHF19, PIR, A4GALT, ONECUT3, CCDC9B, SEC61B, ZNHIT2, PIK3R3, MT2A, ANTXR2, KRCC1, ENG, MTHFD2, UBE2L6, RBPMS2, ELOVL2, SLC30A10, ASB2, ARSA, ANGPTL4, MSLN, HOXA10, IFI27L1, HEY1, SGK2, DYNLT2B, GLUD1, RDH10, YPEL5, FANCE, EFHD2, UPK3A, NFKBIZ, HAL, ZNF25, FBXO32, PLAG1, SLC51A, METRNL, FAM219A, SORL1, ERCC2, EID1, MLLT11, ZAP70, HTRA2, KCNC4, IGFBP4, SLC2A3, MAST4, THRA, DARS2, GPX3, COL9A2, ECH1, SFXN3, MAML3, FUT7, MOSPD1, CD14, FNBP1, MCM4, FST, MISFA, LFNG, MACROH2A2, WBP1L, PHYHD1, OSCAR, KIAA0319L, NDUFS2, ZMIZ2, NCAPD3, DIPK1A, MATCAP1, PEX11A, MCM2, FDPS, CC2D2A, SH3GLB2, DMTN, CLCN5, ZNF414, PORCN, AKR1C1, SMIM14, MYCN, INAVA, TNFSF14, USP6NL, MYCL, RAB40B, COMP, NAV2, TRIM69, SCAND3, LPCAT2, ACSL4, NUP205, SLC29A2, PAK1, DAAM2, ZAN, RGL1, PLEKHH2, QSOX1, PXN, CBS, YIPF2, C8A, ZNF513, ISM2, KITLG, SCML2, POFUT4, LRRC41, CAPRIN2, FABP1, NCR3LG1, PAXX, CEBPB, ABLIM1, TH, PRR15L, RIN1, IRAG1, TRIM14, TMEM80, GLIPR1, HERPUD1, PDLIM2, OTUB2, ARRDC4, PM20D2, METRN, RINL, AOX1, GNG4, PRRT2, MIS18A, GASK1B, DGKA, CYTH3, PTPRN2, VEGFA, FOSL1, C7, AGR2, PIEZO2, GRAMD1A, CD3D, IQCK, ZNF503, FRMD3, TINAGL1, NEURL1B, SESN3, XRCC2, ABTB2, ADAMTS14, NETO2, LAMB2, RBM47, ACOX2, CDKN2B, NR6A1, SPSB1, IGFBP7, SIX1, NUDT19, IDS, TMEM59L, LACC1, TMEM123, BIRC5, SLC26A1, QTRT1, RNF43, SRPX2, EML6, PAQR5, KLK6, KIAA1549L, MORC4, NAV1, ALG9, SOBP, CCDC183, VAV3, ROM1, HSD17B7, KCNF1, RORA, DBNDD1, CFAP263, SAT1, ZSCAN26, FIBCD1, ZC2HC1C, CHPT1, BGN, TNNI2, SLC39A14, ERCC8, POLE2, DLX3, ESYT3, HIP1, NGFR, ADGRG1, STMN3, NFATC4, PCSK9, FAM135A, ESAM, SLC7A5, SOCS1, FOSL2, PDE2A, RBP2, ADAM19, TRNP1, PALD1, CTH, CILK1, PLD1, SLC22A9, SLC9A8, FDFT1, UEVLD, C1orf116, CDH1, CYP4F12, WDR31, MND1, HPRT1, SPCS2, KLHL24, TPM2, THAP8, PCOLCE, PCK1, FAM43A, FRMD5, BHLHE40, STYXL1, ARG1, RIPPLY3, GRB10, SCN1B, EID2B, ONECUT2, GCNT3, TMEM106B, PROM1, RIMKLA, BLOC1S4, PAEP, TRIM10, IL1R2, S100A13, EPS8L3, TP53INP1, CLK1, PPP3CB, DNASE1, B3GNT7, TNIK, TSC22D3, UBE2C, DPP4, SLC13A5, OSBP2, TRAF3IP2, NUDT15, KIF20A, NPM3, ZSCAN5A, ZNF684, CD3G, TXNRD2, PTAFR, RERE, RRAGA, SREBF2, TSC22D1, INHBB, CIAO2B, LETM2, SELENOP, TADA2B, MEIS3, OXER1, ZNF114, SEL1L3, SULT2A1, SCAPER, SLC5A9, TMEM135, DIO1, RILPL2, APBB2, PLK4, COL16A1, DECR1, CRYBG1, TMEM127, TNS1, AMMECR1, LSP1, NABP1, RHBDF2, APOB, FTCD, EHBP1, CLTB, HMGCR, JUP, HTN1, GDNF, CTHRC1, MAL2, RECK, PCYT1B, RGN, ACAT2, ENOSF1, UBXN8, LIN52, GDF7, ARHGAP19, SLC39A4, F2RL1, SYNGR3, DYNC2LI1, ATXN2L, RAB17, NEIL1, CDC6, ZBTB4, KLF9, SPSB2, ERCC1, NR1H2, EDA, SSTR5, ZHX1, OSTM1, CBLB, RPS6KA3, HYCC1, METAP1D, S100A2, P2RX5, DST, SMOX, CYP8B1, GBP2, SMO, GLIS2, PARP3, ALDH8A1, POGLUT1, STARD10, RGS5, NXPH3, CBX7, SCMH1, GEMIN2, SLC35E2B, MAMSTR, POU4F1, CD74, PITPNC1, PHACTR2, KALRN, CHIC2, FGF9, NDST1, IL1RN, ZC3H12D, H2BC12, KLF5, ELK1, PBXIP1, SCD, EPC1, CTSS, ASB4, MLXIPL, ITGB1, PEX1, CNN3, KHNYN, KDF1, ADH4, IRX3, DEFB1, UFSP2, HYLS1, SLC25A29, CNKSR3, KLB, TRRAP, LACTB2, GRAP, PPARGC1B, ABCB1, KDM4A, STK16, SLC27A1, MYNN, TFPI2, PDLIM4, SEPTIN6, IER2, EHHADH, EGR1, ACSS2, CYB561, BTBD9, SGPL1, ABCG2, BBS5, ELK3, KRT18, RIT1, DHCR7, RABL3, DLK1, FAM3B, COL4A6, SERPINB1, UGDH, RWDD2B, DDR1, KLHL14, SOHLH1, RTL8C, FKRP, MISO1, ONECUT1, ADAM22, MINDY2, ATP1B1, AAMDC, SLC16A5, RNF146, NCOA1, EFHD1, MAGI1, PGRMC1, LTB4R, SMURF2, SLC25A27, FYN, ECSCR, DBF4, VASH1, CLYBL, C11orf68, HSPA12A, CAPS, TMPRSS5, CBFB, UBASH3B, RAP1GAP2, DUSP4, ORC1, ENTREP3, ZBTB20, TANGO2, MPP1, CRIPTO, NCOA5, ZNF331, LMCD1, SLC27A2, TOMM34, CENPA, TWSG1, CACNA2D4, DOCK4, MYBPH, SEPTIN11, ADAMTS4, NADK2, CTSV, TUB, MMAB, GSTA1, ETS1, SLC25A41, LIPC, GSR, LRRC75B, KIF18B, SH3GLB1, NUP35, DLX1, ARHGAP29, TCN2, GREB1L, TGM2, PEX39, TIMP1, IGLON5, DHRS2, ZBTB46, ZNF615, POMGNT1, ARLN, UBE2O, MICAL1, RDH11, ZFAND5, FLRT3, GPSM1, SBK1, ABR, TMEM220, C2orf15, ACOT13, CHI3L1, COBL, ACTA2, PDZK1, TMEM221, PLA2G12B, A1CF, ARNT2, SNTB1, LIFR, ALCAM, TMEM139, NFATC2, DHFR2, TRMT10B, TRIM2, IGF2, WDR91, MVD, PBLD, NCOA2, DERA, CPN2, PNRC1, PDIA4, ACTR3C, MYO5A, AHDC1, NR4A2, CFAP418, ACAA2, CYP4F2, RHBDL2, TAF1D, IDH1, FCHSD1, THBS2, HSPG2, TFR2, MAP2K6, GGT5, MXRA8, ABTB1, JUNB, TROAP, AMPD3, ZNF512, BCL2L13, APIP, CCL20, ALDH1A1, UNKL, DLX2, AXL, STRA6, AP1S3, PPL, SHPK, KHK, FRMD4A, CHMP4C, PJA1, BMERB1, S100A6, MEAK7, RND3, ADH6, PTRH1, FKBP7, SERPINB9, CES1, HOMER2, MPV17L, CXCR4, NUAK1, RASD1, ZBTB18, ALG6, SMLR1, EPHA1, MRPL39, B4GAT1, ITGA10, DDX19B, UBXN10, ATG10, CITED4, TAF12, CPT1A, C2orf72, BTG3, TM4SF1, PANK1, TUBA1A, KRT12, AK4, SH2D5, TESC, DNAJB1, PID1, SERPING1, TTC5, GOLT1A, OSR1, PMEPA1, ZFYVE28, ZNF711, KIF15, HK2, SPSB3, TEX9, ACOT2, SCCPDH, PTMS, ZNF563, SERHL2, CBX6, PDK3, ZC3H6, ATP8B1, STAMBPL1, ORAI2, ABLIM3, MYC, NMNAT3, ST3GAL6, CYBA, ARSB, MPZ, NR1H4, P4HA1, ULK1, WDTC1, KNG1, ZC3HAV1L, BHLHE41, MACF1, AFP, ARHGAP45, PRDX3, CYP19A1, ATP2B1, TJP3, CYP1A1, CETN2, SYTL4, ADI1, TRIB2, FAM89A, COMMD3, FKBP3, ZBED3, KCNQ5, CLNS1A, CD59, PIGK, PWWP3B, GDPD1, RHOG, DDAH1, ARHGAP21, ZFP14, DGKQ, TTR, DNAH17, ENTR1, CAMK2N2, PWWP2B, ADAMTS6, F12, INAFM1, TIGD1, APEX2, LY96, TFDP1, COX14, WDR45, PDGFA, BTBD19, NARS2, KLHDC4, KCNJ10, NSRP1, SLC1A2, TMEM268, S100A11, IL34, PNMA1, CAP2, IGFBP2, ENO2, TMEM9B, EFCAB12, ISOC1, ARHGEF17, ARHGEF25, ANXA3, RPRD1B, TNS4, PLIN2, SYNJ2, SGSM2, MSMO1, YPEL1, SERINC5, FUT8, SYNE1, HIRA, INKA2, CHRNA5, CHEK1, VTN, DDIT4, PNPLA7, MASP1, CA5A, PLP1, HGSNAT, FAIM, AFG2B, ARFGEF3, TTC6, ANO8, NBL1, HNF4G, PON2, PHGDH, JADE2, C1orf198, DENND11, KRT23, BMP4, SHANK3, DTX3, SQLE, KISS1R, CHKA, MECOM, GAREM1, PRPSAP2, DAPK1, MTCL1, CPA4, EXOC6, ZNF397, MIDEAS, TMSB4X, PALM2AKAP2, ZSCAN2, RCE1, ALDOC, LIN54, RBKS, C4orf36
